Paper: PMC7918644
Gene lists read by software from the paper's tables and supplementary files (Rummagene). Names were converted to human gene symbols, whatever the organism studied; row order is not kept.

Column: LSA-2020-00974_TableS2.xlsx-1_SABd1_B_D-GATA3
Genes (100): ACTL6A, AMIGO2, ARF6, ARHGEF19, ARHGEF39, ART5, ASNS, ATP12A, B2M, BAMBI, BMPR1A, CA12, CD1D, CDX2, CENPA, CENPE, CGN, CHAF1B, CLDN10, CMPK1, CSK, DCBLD1, DEDD, DLG5, DLX2, DLX5, EBF3, EFHD1, ENOSF1, EVX1, F3, FABP5, FZD1, GALNT13, GEN1, GNB4, GPX7, GRHL3, H2AX, HAND1, HAPLN1, HEG1, HMGA2, HMGN5, HNMT, HOXD1, ID2, ID3, IGSF8, ISL1, KDR, KIF20A, LEF1, LMNB2, LRP4, MCM9, MCOLN3, MSX1, MSX2, NDRG2, NIPA1, NTS, PCED1B, PHLPP2, PLCB4, PLEKHG6, PLSCR1, POLE, PRKD1, PRKD3, PRSS12, PRTG, RASSF9, RDX, RRAS2, RUNX3, SEL1L3, SENP1, SEZ6L, SHMT1, SLC16A12, SLC61A1, SMIM14, SP6, STEAP3, STIL, TBX3, TCERG1L, TFAP2A, TIPIN, TMEM243, TMEM39B, TMEM54, TOE1, TPD52, TPST2, TUBGCP3, UBE2C, WLS, WNT5B

Column: LSA-2020-00974_TableS2.xlsx-2_SABd1_D_B-RBGpA
Genes (131): AACS, ADAM28, ADAMTS2, AP1B1, ARL2BP, ARMH4, ARVCF, ATCAY, ATP5F1C, BIK, CDYL2, CELF2, CEND1, CKB, CLIP3, CNR1, COL14A1, COL23A1, COL4A2, CREB3L1, CRMP1, CX3CL1, DENND5B, DLL1, DNAJB5, DNAJC4, DOCK6, DSP, DUSP14, ECE1, ENO2, ENTPD6, EPB41L5, F12, FAM43A, FGD4, FLNB, FOXO3, FRY, GABARAPL1, GAS6, GDPD5, GNG3, GPHA2, GPR153, GPR176, GPX2, GSTA1, GUCA1A, GYS1, HEATR5B, HHIPL1, IL3RA, JAG2, KCNH2, KDM4B, KIAA1671, KIF1A, KRT19, LGALS1, LIMS2, LPIN1, LZTS3, MACROH2A1, MAF, MAP1A, MEGF6, MICAL1, MXD4, MXRA8, MYLIP, MYRF, NACAD, NDRG4, NGEF, NID2, NPY5R, NRCAM, NSG1, NYNRIN, PCBP4, PDE2A, PDGFB, PID1, PLEKHH1, PLSCR3, PPP1R16B, PUDP, PVR, PXDN, PYGB, RAMP1, RASD1, REC8, RET, RGMA, RP9, S100A4, SCG5, SEMA3G, SEMA4A, SERPINF1, SH3BP5, SLC16A10, SLC23A2, SLC25A35, SLC29A1, SLC4A11, SLC66A3, SLC6A8, SMOX, SNAP91, SOX15, SQSTM1, SSC4D, STXBP1, SYTL5, TAFA5, TAGLN3, TCF7L1, TENT5A, TERF2IP, TP53INP1, TP53INP2, TRIB3, TTC28, TUBB3, TULP3, UBE2H, UPP1, UQCRC1

Column: LSA-2020-00974_TableS2.xlsx-3_SABd2_B_D-Unnamed_0
Genes (70): ACTC1, ADGRA3, AMIGO2, ANG, ASNS, ATP12A, B3GNT2, BAMBI, C8orf88, CA12, CALCOCO2, CDC14B, CDX2, CIMAP3, CLDN10, CRHBP, DDIT4L, DEPDC7, DLX2, DMD, DMRTA2, DOCK2, ELOVL6, FAM169A, FNDC3A, FZD10, GRHL3, GRIP2, GRK5, HAND1, HAPLN1, HK1, HOXD1, IL6ST, KCNMB1, KIF5B, LAMC1, LRP4, MANEAL, MSX2, NALF1, NANOS3, NKX1-2, NTF3, PCED1B, PDPN, PLBD1, PNP, PPP1R3B, PRDX4, PRKAR2B, PRPS2, PRSS12, PWWP3B, PYDC1, RNASE4, RNF217, RUNX3, S100A11, SHMT1, ST6GALNAC3, TAC3, TCERG1L, TFAP2A, TMEM229A, TMEM54, TRH, TRPC5, VSTM2A, WNT5B

Column: LSA-2020-00974_TableS2.xlsx-4_SABd2_D_B-Unnamed_0
Genes (26): ADGRG2, BCAT2, CAPN1, CELF2, CHODL, CRIPTO, DAB1, DACT2, DENND5B, DNAJB5, DUSP16, FZD5, GPR176, HHEX, LEFTY1, LPIN2, NRP1, PLCD1, RGMA, SERPINF1, STC1, TAGLN, TCF7L1, TMEM132B, TRABD2B, TRIB1

Column: LSA-2020-00974_TableS2.xlsx-5_SAd2_BD_D-GATA3
Genes (216): ACADL, ACO1, ACTC1, ACTG2, ADAMTS2, ADAMTS8, ADCY1, AGL, AHNAK, ALOX5, AMOTL2, ANG, ANGPTL4, ANXA3, APLNR, AQP3, ARHGAP18, ARID5B, ARL4D, ARSJ, ASRGL1, ATP8A1, BAHCC1, BAMBI, BARX1, BEND4, BHLHE40, C1orf115, CABLES1, CACNA1G, CACNA2D2, CCDC74B, CCDC92, CCL3L3, CD38, CHST2, CLEC4D, COL9A2, COLEC12, CPXM2, CRHBP, CRISPLD2, CRYM, CXCR4, DDIT4L, DEPDC7, DEPP1, DLX1, DLX2, DMRTA2, DOCK2, DUSP2, EDN1, EEIG2, EFHD1, EFNA1, EGR2, EGR3, ELOVL3, ENC1, EPHB1, EPHX4, EVX1, FAAH, FGF16, FNDC5, FOSB, FRMD6, FURIN, GATA2, GATA4, GDPD5, GPER1, GPRC5C, GPX2, GREM2, GRHL3, GRK5, GRM2, GSTA2, GSTA3, GSTM3, HABP4, HAPLN1, HDAC9, HIVEP1, HOXD1, HPGD, IER5, IGF1, IL6R, IL6ST, IRAG1, IRX6, ITGA9, ITLN2, ITM2C, ITPKB, KALRN, KANK3, KANK4, KCNK13, KLF4, KLHDC8A, KLRB1, KLRG2, KYNU, LAD1, LCP1, LDLRAP1, LPL, LRP4, LYST, MAN1C1, MANEA, MBP, MID2, MPV17L, MS4A6A, MSX1, MSX2, MT2A, MYBL2, NALF2, NANOS3, NBL1, NGEF, NR4A1, NTS, OVOL2, PCP4L1, PCSK1N, PDE10A, PDE8A, PDK4, PDPN, PDZRN3, PEG10, PHKA1, PLBD1, PLPP4, POSTN, PPM1H, PRKAR2B, PRKD1, PRLR, PRPH, PRSS12, PRTG, PSEN2, PSTPIP2, PTPRU, PWWP3B, PXDNL, PYCARD, PYDC1, RAB20, RAB31, RBM24, RHOB, RNASE4, RRP9, RTN4RL1, RUNX3, SCD5, SCPEP1, SDC2, SERTAD1, SFRP2, SGCG, SGK1, SHB, SIDT2, SIX6, SLC16A4, SLC43A1, SLC49A3, SLC7A3, SLC7A8, SLCO2A1, SLFN5, SMAD6, SMAD9, SMAGP, SNX10, SOSTDC1, SOX15, SOX17, SPRY4, ST6GAL1, ST8SIA6, STON2, SYNDIG1, SYTL5, TAC3, TBX3, TFAP2C, TFCP2L1, TMCC3, TMEM139, TMEM150C, TMEM154, TMPRSS11E, TMT1A, TNFRSF11A, TRIML2, TRMT9B, TRPC5, TRPC6, TUFT1, VASH1, VSTM2B, WNT2, WNT5B, YPEL2, ZHX2

Column: LSA-2020-00974_TableS2.xlsx-6_SAd2_D_BD-SOX2
Genes (186): AASS, ACTA1, ADAM28, ADCY2, B3GALT1, B3GAT1, BCAT1, BMP4, BMP7, BST2, CACHD1, CADM1, CALM1, CD200, CDH11, CDK6, CDKN1C, CEMIP2, CGNL1, CHML, CLU, CNKSR2, CNMD, COTL1, CRABP1, CRIPTO, CTTNBP2, CXCL12, CYP26A1, DAB1, DDAH1, DIPK2A, DLK1, DLL3, DNMT3B, DPYSL3, DTNA, ECI2, EDIL3, EFHD2, EFNA5, EPDR1, EPHA4, F12, FABP5, FABP7, FADS1, FAT1, FBP1, FEZ1, FGF2, FGFBP3, FHL1, FJX1, FLRT2, FLRT3, FLT1, FN1, FST, FZD7, FZD8, GAL, GALNT3, GDAP1, GDF3, GDPD2, GFPT2, GJA1, GNG4, GPM6B, GPR176, GPR19, GRID2, HAS3, HHIP, HS3ST3A1, HS3ST5, IGDCC4, IGFBP7, IL23A, IQGAP2, IRX2, JAG1, JPH1, KDR, KITLG, KLHL13, KLKB1, LARGE2, LDB2, LEFTY1, LIN7A, LIPA, LRAT, LRIG1, LRRN2, MAGI2, MAL2, MARCKS, MATN3, MEGF10, MEIS2, NEBL, NEFL, NEFM, NELL2, NID1, NKAIN4, NLGN4X, NODAL, NRP1, NRXN3, OLFM1, OSBPL10, OTX2, PALM2AKAP2, PCDH8, PCSK9, PDGFRA, PDZD4, PEA15, PHYH, POLR3G, PRDM14, PREX2, PRICKLE1, PTGER3, PTPRZ1, PYGL, RAB3C, RAI14, RASSF8, RBP1, RGMA, RGMB, RHBDL3, RND3, ROR1, SALL3, SCCPDH, SEMA3C, SERPINB9, SERTAD4, SFRP1, SFXN1, SH2B3, SKAP2, SLC16A1, SLC16A9, SLC1A2, SLCO3A1, SLITRK5, SMPDL3B, SOHLH2, SOX11, SOX21, SOX9, SP8, SPART, STMN2, SYN3, SYT2, TBC1D16, TCF7L1, THBS2, THBS4, TMEM132B, TMEM158, TMEM47, TOX, TOX3, TRAF5, TRIB2, TSPAN3, TSPAN5, TTYH1, UNC13A, USP44, VASH2, VAT1L, VCAN, WLS, WNT5A, ZIC2, ZIC3, ZIC5

Column: LSA-2020-00974_TableS2.xlsx-7_G3SAd2_B_D-Unnamed_0
Genes (187): ACADL, ACTC1, ADAMTS8, AFG2B, ALDH2, AMOTL2, ANO2, AP1M2, APLNR, ATP8A1, BAMBI, BARX1, BCL2L12, BHLHE40, C19orf53, CADPS, CDX2, CERS6, CHD1L, CIMAP3, COL27A1, COL9A2, COL9A3, CRHBP, CST3, CTSL, CTSV, CXCL14, CXCR4, CYYR1, DEPDC7, DGKD, DLX2, DMRTA2, DNAJC1, DOCK2, DUSP2, DUSP23, ECHDC2, EDA, EDN1, EFNA1, EFNB1, EPHB1, EPHX4, EVX1, FAM110B, FAM43A, FGF16, FOSL2, FTH1, FURIN, GATA2, GPRC5A, GRK5, GSTA1, GSTA2, GSTA3, GSTM3, GTF3A, HABP4, HAND1, HAPLN1, HDAC9, HEBP1, HEG1, HERC5, HLA-DPB1, HLA-DRB1, HOXD1, ID1, ID3, IER2, IGF1, IRX6, ISL1, ITGA9, ITLN2, KANK4, KCNC4, KRT16, KRT19, KYNU, LCP1, LPL, LYPD1, MAPKAPK2, MICOS13, MID2, MSX1, MSX2, MYDGF, MYL3, NALF1, NALF2, NOC2L, NPFF, NT5C3B, NTF3, OBSL1, ODC1, OLFM3, OLFM4, P4HB, PCSK1N, PDE2A, PDPN, PEG10, PEMT, PHKA1, PLA2G2A, PLPP4, PNPLA3, POSTN, PRKAB2, PRSS12, PRSS23, PRTG, PSTPIP2, PTPRU, PWWP3B, PYCARD, PYDC1, RAB25, RAB31, RARRES2, RASL10B, RBM24, REPIN1, RGS5, RHOBTB3, RPS6KA5, RRP9, RUNX3, S100A11, SAMD11, SEPTIN8, SERTAD1, SGCE, SGCG, SGK1, SHB, SLC16A4, SLC49A3, SLC60A1, SLC7A3, SLCO2A1, SMAD6, SMAD9, SMOC2, SNAI2, SOWAHA, SOX17, SP6, SPINT1, SRSF12, ST7, STS, SUFU, SULF1, SYNDIG1, SYNGR1, SYTL5, TAC3, TBC1D1, TBX3, TBXT, TCP11L1, TFAP2A, TIMP3, TMEM243, TMEM37, TMPRSS11E, TNFRSF11A, TRH, TRIM38, TRIR, TRPC5, UNC119, UNC5B, VWA1, WNT2, WNT3, WNT5B, ZC3H12C, ZHX2, ZNF552

Column: LSA-2020-00974_TableS2.xlsx-8_G3SAd2_D_B-Unnamed_0
Genes (322): AASS, ABHD17B, ABHD6, ACADSB, ACAP2, ACSL4, ACSS3, ADAM23, ADAM28, ADCY7, ADD2, ADGRL2, ADGRV1, AEBP2, AGTPBP1, ALDH3A2, AMN1, ANK2, ANKRD33B, ARHGAP21, ARHGEF4, ATP1B2, AUTS2, BACH1, BCAT1, BIK, BMI1, BNIP3, BRINP1, BST1, BTBD3, C14orf132, C21orf91, C2CD5, C2orf69, CACHD1, CACNA2D1, CALM1, CAPN5, CAPZA2, CAV1, CD109, CD200, CD38, CD58, CD9, CDCA7L, CDHR1, CELF2, CEMIP2, CFAP298, CHML, CHODL, CHSY1, CLDN3, CLU, CNMD, CNTLN, COBL, COL14A1, COL1A2, COL9A1, COMMD1, COTL1, CP, CPT1A, CREB3L1, CRIPTO, CRISPLD1, CXCL12, DAB1, DBNDD2, DCLK3, DDAH1, DDX25, DENND4C, DIXDC1, DMRTA1, DNMT3B, DPPA4, DPYSL2, DPYSL3, DSC3, DYSF, EDIL3, EFNA5, ELF3, ELOVL5, EPHA4, ERBB2, ETV1, F12, FABP5, FAM124A, FAM161A, FAT1, FBP1, FECH, FERMT1, FGD4, FGF12, FGF19, FGF2, FGFBP3, FGFR2, FHL1, FLVCR1, FMN2, FZD5, FZD7, GABRB3, GALNT16, GAS6, GBE1, GCLC, GDF3, GFPT2, GJA1, GLCCI1, GLIS2, GLUD1, GNG4, GPR143, GPR160, GPR176, GPR50, GPRASP3, GRID2, GSTT2B, GYS2, H2BC5, HAS3, HCK, HHIP, HLTF, ICA1, IGF2BP3, IL23A, IQCH, IQCK, IQGAP2, IRS2, ITM2A, JMJD1C, KCNS3, KDM4C, KDR, KIAA1958, KIF13A, KIF13B, KIF1A, KIF5C, KIZ, KLHL23, KLHL9, KREMEN1, LANCL2, LARGE2, LARP7, LDB2, LDHD, LHFPL6, LIN7A, LIPA, LITAF, LOXL2, LRIG1, LRRC58, MAD2L2, MAGI2, MANSC1, MAP2K1, MAP2K6, MAPRE2, MARCKS, MBOAT1, MMP25, MOB3B, MSC, MTM1, MTMR12, MTSS1, MUC4, MYL6B, NBEA, NCOA1, NECTIN1, NEFL, NEIL1, NEMP2, NFE2L2, NHSL3, NID1, NIN, NKAIN4, NLGN4X, NMI, NOTCH1, NRN1L, NTRK3, NYNRIN, OSBPL10, OSBPL1A, PAQR3, PCMTD2, PDK3, PEA15, PEAK1, PGA5, PHLDA1, PHYH, PIAS3, PIK3CD, PIP4K2A, PLCL2, PLP1, PMAIP1, POLR3G, PPL, PREX2, PSIP1, PTBP2, PTN, PXYLP1, PYGL, QSOX2, QTMAN, RAB11FIP4, RAB33B, RAB3C, RAB6B, RAP1GAP2, RBM47, RBP1, RCBTB1, RELL1, RHPN2, RIPOR1, ROR2, RPP25, RRM2B, SACS, SALL2, SALL3, SAMHD1, SASH1, SCAMP5, SCG5, SENP2, SEPHS1, SERINC5, SERPINB9, SERPINF1, SERTAD4, SH2B3, SHFL, SHISA3, SIRT1, SLC16A1, SLC16A9, SLC23A2, SLC35F2, SLC41A1, SLC45A4, SLC66A3, SMARCA2, SMCHD1, SMIM14, SMS, SORBS1, SOS2, SOX11, SOX2, SPART, SPATA13, SPECC1, SPRED2, SRI, STAT5B, STK38L, STMN2, SYT11, SYT2, TBC1D16, TBC1D4, TCF7L1, TCN2, TERF1, TF, THY1, TJP2, TMEM108, TNFRSF21, TOB1, TOX, TOX3, TP53BP2, TRIB1, TRIM14, TSPAN3, TSPO, TUBB2B, TUNAR, UBE2L6, USO1, USP44, VAMP4, VASH2, WASF3, WDFY1, WNK2, WNT5A, XPR1, ZIC2, ZIC3, ZNF101, ZNF107, ZNF138, ZNF195, ZNF507, ZNF680, ZSCAN30

Column: LSA-2020-00974_TableS2.xlsx-9_G3SAd4_B_D-Unnamed_0
Genes (66): ACADL, ADAMTS8, ALPL, BAHCC1, BARX1, CCDC74A, CCDC74B, CD320, CD3D, CENPV, CHD1L, CPXM2, DHCR24, DIPK1B, ENO1, EVX1, FAM20C, FBLN5, FOLR1, FUT1, GAP43, GATA2, GK, GPX2, GREM2, GSTA2, HOXD1, ID3, INSIG1, ITPKB, KCNC4, KLHDC8A, KLRG2, LAD1, MAP3K6, MSMO1, NALF2, OLFML3, PCSK1N, PDGFB, PEMT, PLPP4, POSTN, PYCARD, RAD51, RARRES2, RASGEF1A, RCAN3, RNASE1, RUNX3, SCARB1, SEMA4A, SGCG, SGK1, SLC60A1, SLC7A3, SPRY4, TAC3, TBC1D5, THBS2, TIMP1, TMEM123, TMEM65, TMPRSS11E, UNC119, VWA1

Column: LSA-2020-00974_TableS2.xlsx-10_G3SAd4_D_B-Unnamed_0
Genes (191): ABHD17C, ABRACL, ACSS3, ACTA1, ADD3, ADGRG6, ADGRL2, ANK3, ANKRD33B, ARHGEF10L, ARL6IP5, ARNT, ATF3, ATP11B, BACE1, BAZ2A, BBX, BCAT1, BCKDHB, BIK, BMI1, BTBD3, C2CD5, CCDC3, CCDC85C, CCDC88C, CD24, CDCA7L, CELSR3, CGNL1, CHST15, CMAS, CMTM3, COMMD3, CORO2A, COTL1, CRIPTO, CSRP2, CXCL12, DBNDD2, DIPK2A, DNMT3B, DPYSL3, DSC2, DSP, EDIL3, ELF3, ELOVL5, EMP2, ENTPD4, EPB41L3, ERRFI1, EXOC6B, FAM107B, FAM110B, FAM161A, FAT1, FGFBP3, FGFR2, FHL1, FHL2, FLRT3, FREM2, FRS2, FUBP1, FZD3, GADD45A, GAS1, GFRA1, GLB1, GNE, GNG10, GOLM1, GPC3, GPC4, GPX8, GYG2, HIGD1A, IQCK, ITM2A, JADE1, JCAD, KCTD3, KDR, KHDRBS3, KHNYN, KIAA1217, KLHL23, LOXL2, LPP, LRATD2, LRIG1, LRP2, LRRC8D, LTBP1, MACIR, MAN2A1, MANSC1, MAP1B, MARCKS, MCC, METTL21A, MGST2, MOB3B, MORN2, MPDZ, MYADM, NADK2, NECTIN1, NEO1, NHERF1, NHSL3, NID1, NR3C1, NR6A1, NYNRIN, PALM2AKAP2, PARP4, PCDH20, PCDHA1, PCK2, PEAK1, PERP, PHLDA1, PIKFYVE, PIP4K2A, PIP4P2, PKDCC, PLEKHG4B, PLP1, PPL, PPP1R14C, PPP3CA, PRKAG1, PRPF39, PTN, RAB3IP, RAP2C, RBM47, RBP1, RDH10, RIPOR1, RNF213, ROBO1, SALL1, SALL2, SASH1, SATB1, SDC3, SELENOP, SESN3, SFMBT1, SFXN1, SH3BP5, SHTN1, SIX4, SLC16A1, SLC23A2, SLC25A4, SLC38A1, SLC39A10, SMAD4, SMARCA2, SPART, SPRY1, SPSB4, SRI, SSUH2, STK26, SVIL, TACC1, TARS3, TCF4, TCF7L1, TDRP, TJP3, TLE4, TP53BP2, TP53I11, TRIB1, TSPAN3, TUBB2A, TUBB6, USO1, USP25, ZFP36L2, ZNF101, ZNF507, ZNF521, ZNF652, ZNF708

Column: LSA-2020-00974_TableS2.xlsx-11_G3SAd6_B_D-Unnamed_0
Genes (23): COL17A1, EFNA1, GATA2, GREM2, HS6ST1, ID2, ID3, LAD1, LIPH, LRRC61, NECTIN4, PTPRU, RNASE1, RUNX3, SLC2A3, SLC7A3, SPARC, SYNDIG1, TMEM65, TMPRSS11E, TRIM38, WWC3, ZFP42

Column: LSA-2020-00974_TableS2.xlsx-12_G3SAd6_D_B-Unnamed_0
Genes (27): ADAMTS12, BMERB1, C2CD5, CDCA7L, CDHR1, CXCL12, ETV1, FARP1, FBXL7, GFRA1, GIP, GPC4, JCAD, LOXL2, LRAT, MAP3K11, MCC, NID1, NTRK3, PBX3, PFKP, RASGRP2, RBP1, SFXN1, SMARCA2, THYN1, TP53BP2
